Paper: PMC7746835 (part 2 of 4)
Gene lists read by software from the paper's tables and supplementary files (Rummagene). Names were converted to human gene symbols, whatever the organism studied; row order is not kept.

Column: DataSheet_3.xlsx-Table_S2-Unnamed_31
Caption: above metabolic genes had significant risks on survival of patients in training set ( **Table S1**)  Click here for additional data file
Genes (42): ARG2, DGKZ, ALDH6A1, GSS, DMGDH, SUCLG2, GCK, ADH6, B4GALT5, ALDH7A1, FBP2, ACOT2, CDA, GLA, SETD2, PLOD3, DCXR, POLR2C, CYP2E1, GSTK1, ENPP2, ME2, CYP3A5, DGKG, UGT1A10, GLS, ETFDH, HSD17B8, HS2ST1, SI, ACAT2, MTHFS, NNMT, ALDOB, SPHK1, PTGDS, PIK3C2G, CYP3A7, MAN1C1, NDUFA11, NME2, AOX1

Column: DataSheet_3.xlsx-Table_S2-Unnamed_32
Caption: above metabolic genes had significant risks on survival of patients in training set ( **Table S1**)  Click here for additional data file
Genes (37): TYMP, ALDH9A1, HEXA, NDUFA12, HS6ST1, ASMT, SETD3, MAN1A1, TPI1, CYP3A7-CYP3A51P, TPO, PCMT1, PIK3C2A, DGKD, ACOT1, POLR2D, SORD, HPGDS, PDHX, UGT1A8, ARG1, HSD3B1, HADH, ME3, TMEM86B, DGKQ, CDO1, CPS1, PIPOX, ACAT1, GPI, NME4, SPHK2, G6PC1, CYP3A7, TYMS, CYP2F1

Column: DataSheet_3.xlsx-Table_S2-Unnamed_33
Caption: above metabolic genes had significant risks on survival of patients in training set ( **Table S1**)  Click here for additional data file
Genes (36): GOT1, HSD3B2, PEMT, G6PC2, CYP4A11, AOX1, HADHA, AKR1C3, HS6ST2, DHFR2, AANAT, TKFC, SETD7, PGM1, ACOT7, DPYD, DHDH, NAT8, DGKI, CYP2E1, PC, OAT, GFPT2, PIK3C2B, ADH1A, DGKK, UGT1A5, POLR2E, NME1, SARDH, MGAT1, NDUFA13, CYP2S1, HEXB, SGPL1, PLD1

Column: DataSheet_3.xlsx-Table_S2-Unnamed_34
Caption: above metabolic genes had significant risks on survival of patients in training set ( **Table S1**)  Click here for additional data file
Genes (34): NDUFB1, GOT2, DGKA, CHPT1, HS6ST3, MAN2A1, CYP3A4, PGM2, UGT2B15, GALM, CYP1A1, GNMT, PTGIS, HADHB, NAGA, AKR1C1, ALDH2, PLD2, DPYS, ACSF3, PYCR3, PNMT, NME3, FAHD1, ADH1B, INPP4A, G6PC3, PCK1, GFPT1, UGCG, CYP4A22, KMT5A, POLR2F, POR

Column: DataSheet_3.xlsx-Table_S2-Unnamed_35
Caption: above metabolic genes had significant risks on survival of patients in training set ( **Table S1**)  Click here for additional data file
Genes (36): UGP2, DHDH, ALDH3A2, GSR, CYP1A2, INPP4B, GAPDH, NDUFB2, DGKE, MIF, HSD17B10, SETDB1, PLD3, ALOX5, MPST, PRMT1, CYP1B1, PCK2, SRD5A1, GALM, PGM2L1, POLR2G, ABAT, PYCR2, ADH1C, ST3GAL1, UGT1A7, PPAT, NME1-NME2, UPB1, CEPT1, MAN2A2, CBS, DGAT1, HS3ST1, GBA1

Column: DataSheet_3.xlsx-Table_S2-Unnamed_36
Caption: above metabolic genes had significant risks on survival of patients in training set ( **Table S1**)  Click here for additional data file
Genes (33): SETDB2, DHRS3, POLR2H, CYP2A13, PLD4, PRMT2, NDUFB3, MGAT2, PDHA1, GAPDH, ST3GAL2, TST, GPI, HS3ST2, DGKB, UGT2B4, PEX11G, CYP1B1, ALDH1B1, ADH7, IDH1, PLD1, GAPDHS, LTA4H, CYP19A1, AK9, PYCR1, PIKFYVE, AGXT2, GBA2, UGDH, SRD5A2, CYP2A6

Column: DataSheet_3.xlsx-Table_S2-Unnamed_37
Caption: above metabolic genes had significant risks on survival of patients in training set ( **Table S1**)  Click here for additional data file
Genes (32): IDH2, LDHAL6A, GCK, NDUFB4, INMT, ENTPD3, GALK1, SRD5A3, B4GALT6, PEX13, ADH4, PIP4K2C, CYP7A1, DGKH, HS3ST3B1, CYP2D6, FUT8, CTH, CYP4F2, MCCC1, UGT2A2, SETMAR, UGT8, DHRS4, B4GALNT1, PRODH, POLR2I, PLD2, UPP2, PRMT3, GAPDHS, PDHA2

Column: DataSheet_3.xlsx-Table_S2-Unnamed_38
Caption: above metabolic genes had significant risks on survival of patients in training set ( **Table S1**)  Click here for additional data file
Genes (32): IL4I1, ENTPD8, GLB1, UPP1, DHRS4L2, HS3ST3A1, GPI, PGD, DGKG, GAL3ST1, CYP4F3, GUSB, NDUFB5, ADH5, B3GALT4, MCCC2, UGT2A1, PDHB, ALDH4A1, PEX14, LDHAL6B, B4GALT1, PRMT5, GALT, GCK, HSD11B1, SDS, PIP4K2A, SUV39H1, STAR, PLD3, POLR2L

Column: DataSheet_3.xlsx-Table_S2-Unnamed_39
Caption: above metabolic genes had significant risks on survival of patients in training set ( **Table S1**)  Click here for additional data file
Genes (32): PLD4, STS, CBR1, DHRS9, GOT1, AUH, LTC4S, PDHX, B4GALT2, PIP4K2B, HS3ST5, ST8SIA5, UGT8, DGKQ, SDSL, PRMT6, UGT2A3, HCCS, POLR2J, SLC25A20, ALDH18A1, SUV39H2, ADH6, LDHA, GALE, AOC1, LPCAT2, G6PD, NDUFB6, UCK1, HK1, ENTPD1

Column: DataSheet_3.xlsx-Table_S2-Unnamed_40
Caption: above metabolic genes had significant risks on survival of patients in training set ( **Table S1**)  Click here for additional data file
Genes (32): GOT2, HK2, HMGCL, B4GALT3, PRMT7, GGT1, PDK1, SULT1E1, TXNDC12, CBR3, CAT, B4GALT1, PMM2, GALC, CANT1, LPCAT1, KMT5C, DGKK, LAP3, UGT2B17, POLR2J3, CP, ACAT2, UCK2, ALDH3B1, SRR, NDUFB7, LCAT, LDHB, DNAJB11, PLCB1, ST3GAL5

Column: DataSheet_3.xlsx-Table_S2-Unnamed_41
Caption: above metabolic genes had significant risks on survival of patients in training set ( **Table S1**)  Click here for additional data file
Genes (30): GAL3ST1, PLA2G10, POLR2J2, HK3, ALDH3B2, FUT8, UGT2B11, GPX6, UGT2A1, ST6GAL1, ENTPD4, PMM1, GGT5, HEPH, SULT2B1, ACAA1, KMT5B, ERP29, HMGCLL1, PAFAH1B1, PLCB2, GPI, DGAT1, NDUFB8, LDHC, P4HA2, SLC33A1, RNMT, UCKL1, PDK2

Column: DataSheet_3.xlsx-Table_S2-Unnamed_42
Caption: above metabolic genes had significant risks on survival of patients in training set ( **Table S1**)  Click here for additional data file
Genes (30): ALDH1A3, ST6GAL2, ST6GALNAC3, EZH1, SETD7, NDUFB9, GPX6, UGT2A3, TK2, MDH1, PLA2G2D, POLR2K, DGAT2, GPX7, ENTPD5, GMPPB, HSP90B1, PLCB3, FXN, B4GALT2, HKDC1, PDK3, HK1, P4HA3, EHHADH, UGT1A1, PAFAH1B2, OXCT1, ARSA, UGT2B28

Column: DataSheet_3.xlsx-Table_S2-Unnamed_43
Caption: above metabolic genes had significant risks on survival of patients in training set ( **Table S1**)  Click here for additional data file
Genes (29): SETDB1, NEU1, UGT1A10, LDHA, HK2, POLR3A, ENTPD6, MOGAT3, GMPPA, ALDH3A1, PLA2G2E, UGT2B17, PLCB4, PAFAH1B3, UGT1A6, TK1, ACOX3, EZH2, HSPA5, ST6GALNAC4, GPX2, OXCT2, P4HA1, NDUFB10, MDH2, MGAT3, PDK4, B4GALT3, GPX7

Column: DataSheet_3.xlsx-Table_S2-Unnamed_44
Caption: above metabolic genes had significant risks on survival of patients in training set ( **Table S1**)  Click here for additional data file
Genes (29): NUDT16, MGAT4A, PDP1, MAOB, PLA2G3, UMPS, ST6GALNAC5, GPX3, PRDM2, UGT1A3, NDUFB11, PLA2G7, SHMT1, GMDS, UGT2B11, SDS, POLR3B, B3GNT2, HK3, PRODH2, LIPG, ACOX1, AACS, HYOU1, PLCD1, GPX2, NEU3, LDHAL6A, UGT1A4

Column: DataSheet_3.xlsx-Table_S2-Unnamed_45
Caption: above metabolic genes had significant risks on survival of patients in training set ( **Table S1**)  Click here for additional data file
Genes (29): ITPA, GPX3, LIPC, LRAT, PDP2, UGT2B28, GPX1, PLCD3, PLA2G2F, PAFAH2, POLR3C, ACADSB, SDSL, MGAT4B, LDHAL6B, UGT1A4, MAOA, NAT2, ST6GALNAC6, MPI, SMS, ACAT2, NDUFC1, NEU4, GOT1, PRDM6, B4GAT1, HKDC1, UGT1A1

Column: DataSheet_3.xlsx-Table_S2-Unnamed_46
Caption: above metabolic genes had significant risks on survival of patients in training set ( **Table S1**)  Click here for additional data file
Genes (27): POLR3D, FCSK, GPX5, GLB1, LDHB, LDHA, NAT1, CHST6, NDUFC2, CEL, AOX1, XDH, MGAT4D, PLA2G12A, UGT1A3, GCDH, SMYD2, GPX1, PDIA2, PRDM9, NEU2, ACAT1, UGT1A5, UGT1A6, PKLR, PLCD4, GOT2

Column: DataSheet_3.xlsx-Table_S2-Unnamed_47
Caption: above metabolic genes had significant risks on survival of patients in training set ( **Table S1**)  Click here for additional data file
Genes (25): POLR3E, LDHAL6A, MGAT5, PDIA4, PLA2G12B, UGT1A4, UGT2A1, NDUFC2-KCTD14, GLA, B4GALT4, GPX8, GPX5, UGT2B10, PKM, HOGA1, PNPLA2, PLCE1, FPGT, ACSBG1, SRM, HMGCS1, PRDM7, NUDT2, LDHC, UGT1A6

Column: DataSheet_3.xlsx-Table_S2-Unnamed_48
Caption: above metabolic genes had significant risks on survival of patients in training set ( **Table S1**)  Click here for additional data file
Genes (24): SDHA, PANK1, UGT2A3, PDIA6, GPX8, PLCG1, GPX4, GMPS, FH, B3GNT7, POLR3E, UGT1A7, GFUS, LDHAL6B, UGT1A9, UGT1A1, SUV39H1, DAO, ACSBG2, PLA2G1B, MGAT5B, PNPLA3, CAMKMT, HMGCS2

Column: DataSheet_3.xlsx-Table_S2-Unnamed_49
Caption: above metabolic genes had significant risks on survival of patients in training set ( **Table S1**)  Click here for additional data file
Genes (21): CPT1C, ODC1, CYP2E1, CHST1, UGT1A3, UGT2B17, PLB1, POLR1C, GMPR, PLA2G5, TMLHE, UGT1A8, PCK1, UGT2B7, SDHB, L3HYPDH, PNLIP, MGAT4C, LDHB, SUV39H2, PLCG2

Column: DataSheet_3.xlsx-Table_S2-Unnamed_50
Caption: above metabolic genes had significant risks on survival of patients in training set ( **Table S1**)  Click here for additional data file
Genes (18): PLCZ1, UGT1A9, ST3GAL3, PLA2G2A, UGT2B10, SDHC, UGT1A10, PNLIPRP1, PCK2, POLR3K, PNLIP, SRM, ALDH2, UGT2B11, LDHC, GMPR2, CYP2J2, ECI1

Column: DataSheet_3.xlsx-Table_S2-Unnamed_51
Caption: above metabolic genes had significant risks on survival of patients in training set ( **Table S1**)  Click here for additional data file
Genes (17): ECI2, PLA2G2C, UGT2A1, SDHD, ALDH3A2, UGT1A9, SMS, UGT2B28, PDHA1, UGT1A8, PLCH1, CHST2, PNLIPRP2, GDA, POLR1D, CYP2U1, MDH2

Column: DataSheet_3.xlsx-Table_S2-Unnamed_52
Caption: above metabolic genes had significant risks on survival of patients in training set ( **Table S1**)  Click here for additional data file
Genes (17): UGT2B7, UGT2A2, UQCRFS1, PLCH2, PNPLA4, ALDH1B1, CYP4A11, PLA2G4E, UGT1A5, RRM1, UGT1A6, CHST4, PDHA2, POLR3H, GUK1, PNLIPRP3, MPC1

Column: DataSheet_3.xlsx-Table_S2-Unnamed_53
Caption: above metabolic genes had significant risks on survival of patients in training set ( **Table S1**)  Click here for additional data file
Genes (18): UGT1A4, UGT2B15, CYP2C19, RRM2B, ST3GAL1, MT-CYB, CYP4A22, LIPF, UGT1A10, PANK1, PDHB, UGT2A3, PPIB, POLR3GL, PLA2G4A, PKM, IMPA2, ALDH9A1

Column: DataSheet_3.xlsx-Table_S2-Unnamed_54
Caption: above metabolic genes had significant risks on survival of patients in training set ( **Table S1**)  Click here for additional data file
Genes (18): UGT1A8, CYP4F8, RRM2, ADH1A, PKLR, POLR3G, UGT1A1, LPL, RBP2, JMJD7-PLA2G4B, ST3GAL2, BBOX1, PFKFB1, IMPA1, CYC1, UGT2B10, PC, UGT1A7

Column: DataSheet_3.xlsx-Table_S2-Unnamed_55
Caption: above metabolic genes had significant risks on survival of patients in training set ( **Table S1**)  Click here for additional data file
Genes (16): PLOD1, RRM1, PFKFB2, ADH1B, UQCRC1, BPNT2, AGK, POLR3F, PLA2G4B, PCK1, UGT2B11, UGT1A5, UGT2B4, ALOX12, UGT1A3, RDH10

Column: DataSheet_3.xlsx-Table_S2-Unnamed_56
Caption: above metabolic genes had significant risks on survival of patients in training set ( **Table S1**)  Click here for additional data file
Genes (15): POLA1, UQCRC2, ADH1C, PCK2, PLOD2, PFKFB3, RDH11, RRM2B, MGLL, CDIPT, PLA2G4C, ALOX12B, UGT2B10, UGT2A2, UGT2B15

Column: DataSheet_3.xlsx-Table_S2-Unnamed_57
Caption: above metabolic genes had significant risks on survival of patients in training set ( **Table S1**)  Click here for additional data file
Genes (16): MOGAT1, UGT2B17, PLOD3, ADH7, PFKFB4, UGT1A9, PLA2G4D, POLA2, UGT1A7, ISYNA1, ALOX15B, RDH12, PDHA1, UQCRH, RRM2, COMT

Column: DataSheet_3.xlsx-Table_S2-Unnamed_58
Caption: above metabolic genes had significant risks on survival of patients in training set ( **Table S1**)  Click here for additional data file
Genes (16): PLA2G4F, PDHA2, PFKL, UGT2B4, MOGAT2, DGUOK, RDH16, ADH4, CYP2B6, INPP1, HSD17B3, UGT2B28, PRIM1, UGT2B7, UQCRHL, COLGALT1

Column: DataSheet_3.xlsx-Table_S2-Unnamed_59
Caption: above metabolic genes had significant risks on survival of patients in training set ( **Table S1**)  Click here for additional data file
Genes (15): UGT2A2, ADH5, UQCRB, UGT1A10, POLR1A, INPP5K, PDHB, RDH5, COLGALT2, PLA2G6, UGT2B4, CYP2C8, GLA, PFKM, PRIM2

Column: DataSheet_3.xlsx-Table_S2-Unnamed_60
Caption: above metabolic genes had significant risks on survival of patients in training set ( **Table S1**)  Click here for additional data file
Genes (13): PLB1, UQCRQ, POLD1, ADH6, RDH8, POLR1B, UGT2B7, UGT1A8, CYP2C9, PFKP, PFKFB1, CYP3A5, INPP5J

Column: DataSheet_3.xlsx-Table_S2-Unnamed_61
Caption: above metabolic genes had significant risks on survival of patients in training set ( **Table S1**)  Click here for additional data file
Genes (12): EPHX2, INPP5A, ALDH2, POLR1H, PFKL, PGAM1, POLD2, PLAAT3, AKR7A2, RETSAT, UGT1A5, UQCR10

Column: DataSheet_3.xlsx-Table_S2-Unnamed_62
Caption: above metabolic genes had significant risks on survival of patients in training set ( **Table S1**)  Click here for additional data file
Genes (12): PFKM, PGAM2, UGT2B15, LPCAT2, POLR1F, POLD3, MINPP1, AKR7A3, ALOX15, ALDH3A2, UQCR11, RPE65

Column: DataSheet_3.xlsx-Table_S2-Unnamed_63
Caption: above metabolic genes had significant risks on survival of patients in training set ( **Table S1**)  Click here for additional data file
Genes (11): POLD4, PFKP, ALDH3B1, SCARB1, ITPKB, ALDH1B1, PGAM4, POLR1E, LPCAT1, UGT1A7, COX10

Column: DataSheet_3.xlsx-Table_S2-Unnamed_64
Caption: above metabolic genes had significant risks on survival of patients in training set ( **Table S1**)  Click here for additional data file
Genes (11): UGT2B4, ITPKA, LPCAT4, SDF2L1, ALDH3B2, PGAM1, ALDH7A1, PGK1, POLE, MT-CO3, POLR2A

Column: DataSheet_3.xlsx-Table_S2-Unnamed_65
Caption: above metabolic genes had significant risks on survival of patients in training set ( **Table S1**)  Click here for additional data file
Genes (11): PGK2, POLR2B, UGT1A1, PGAM2, UGT2A2, ALDH9A1, ALDH1A3, ITPKC, LPCAT3, POLE2, MT-CO1

Column: DataSheet_3.xlsx-Table_S2-Unnamed_66
Caption: above metabolic genes had significant risks on survival of patients in training set ( **Table S1**)  Click here for additional data file
Genes (10): ALDH3A1, MT-CO2, POLR2C, ITPK1, UGT1A10, POLE3, LYPLA1, CYP1A2, PGM1, PGAM4

Column: DataSheet_3.xlsx-Table_S2-Unnamed_67
Caption: above metabolic genes had significant risks on survival of patients in training set ( **Table S1**)  Click here for additional data file
Genes (10): PGK1, IPMK, PGM2, UGT1A3, PLA2G15, ADH1A, COX4I2, POLR2D, POLE4, CYP2E1

Column: DataSheet_3.xlsx-Table_S2-Unnamed_68
Caption: above metabolic genes had significant risks on survival of patients in training set ( **Table S1**)  Click here for additional data file
Genes (10): CYP2C8, POLR2E, UGT1A4, PKLR, IPPK, LYPLA2, ADH1B, PGK2, UCK1, COX4I1

Column: DataSheet_3.xlsx-Table_S2-Unnamed_69
Caption: above metabolic genes had significant risks on survival of patients in training set ( **Table S1**)  Click here for additional data file
Genes (10): COX5A, POLR2F, PGM1, UGT1A5, PNPLA6, MIOX, PKM, UCK2, CYP2A6, ADH1C

Column: DataSheet_3.xlsx-Table_S2-Unnamed_70
Caption: above metabolic genes had significant risks on survival of patients in training set ( **Table S1**)  Click here for additional data file
Genes (9): PNPLA7, ALDH6A1, SLC2A2, POLR2G, COX5B, PGM2, ADH7, UCKL1, UGT1A6

Column: DataSheet_3.xlsx-Table_S2-Unnamed_71
Caption: above metabolic genes had significant risks on survival of patients in training set ( **Table S1**)  Click here for additional data file
Genes (8): POLR2H, GPCPD1, NT5C2, PKLR, ADH4, COX6A1, UGT1A7, TPI1

Column: DataSheet_3.xlsx-Table_S2-Unnamed_72
Caption: above metabolic genes had significant risks on survival of patients in training set ( **Table S1**)  Click here for additional data file
Genes (7): UGT1A8, POLR2I, ADH5, SLC25A11, NT5C1A, CHAT, COX6A2

Column: DataSheet_3.xlsx-Table_S2-Unnamed_73
Caption: above metabolic genes had significant risks on survival of patients in training set ( **Table S1**)  Click here for additional data file
Genes (7): NT5C1B, ACHE, ADH6, POLR2L, COX6B1, UGT1A9, SLC2A2

Column: DataSheet_3.xlsx-Table_S2-Unnamed_74
Caption: above metabolic genes had significant risks on survival of patients in training set ( **Table S1**)  Click here for additional data file
Genes (6): SLC37A4, UGT2A1, POLR2J, NT5C, COX6B2, CHKA

Column: DataSheet_3.xlsx-Table_S2-Unnamed_75
Caption: above metabolic genes had significant risks on survival of patients in training set ( **Table S1**)  Click here for additional data file
Genes (6): POLR2J3, CHKB, COX6C, UGT2A2, NT5M, TPI1

Column: DataSheet_3.xlsx-Table_S2-Unnamed_76
Caption: above metabolic genes had significant risks on survival of patients in training set ( **Table S1**)  Click here for additional data file
Genes (5): POLR2J2, COX7A1, PHOSPHO1, UGT2A3, NT5C3A

Column: DataSheet_3.xlsx-Table_S2-Unnamed_77
Caption: above metabolic genes had significant risks on survival of patients in training set ( **Table S1**)  Click here for additional data file
Genes (5): UGT2B10, POLR2K, NT5C3B, COX7A2, PCYT1B

Column: DataSheet_3.xlsx-Table_S2-Unnamed_78
Caption: above metabolic genes had significant risks on survival of patients in training set ( **Table S1**)  Click here for additional data file
Genes (5): NT5C1B-RDH14, COX7A2L, UGT2B11, PCYT1A, POLR3A

Column: DataSheet_3.xlsx-Table_S2-Unnamed_79
Caption: above metabolic genes had significant risks on survival of patients in training set ( **Table S1**)  Click here for additional data file
Genes (5): SELENOI, UGT2B15, NT5E, POLR3B, COX7B

Column: DataSheet_3.xlsx-Table_S2-Unnamed_80
Caption: above metabolic genes had significant risks on survival of patients in training set ( **Table S1**)  Click here for additional data file
Genes (5): COX7B2, ETNK1, UPP2, UGT2B17, POLR3C

Column: DataSheet_3.xlsx-Table_S2-Unnamed_81
Caption: above metabolic genes had significant risks on survival of patients in training set ( **Table S1**)  Click here for additional data file
Genes (5): ETNK2, COX7C, UPP1, POLR3D, UGT2B28

Column: DataSheet_3.xlsx-Table_S2-Unnamed_82
Caption: above metabolic genes had significant risks on survival of patients in training set ( **Table S1**)  Click here for additional data file
Genes (5): UPRT, POLR3E, UGT2B4, PCYT2, COX8C

Column: DataSheet_3.xlsx-Table_S2-Unnamed_83
Caption: above metabolic genes had significant risks on survival of patients in training set ( **Table S1**)  Click here for additional data file
Genes (5): COX8A, UGT2B7, ETNPPL, DPYD, POLR3E

Column: DataSheet_3.xlsx-Table_S2-Unnamed_84
Caption: above metabolic genes had significant risks on survival of patients in training set ( **Table S1**)  Click here for additional data file
Genes (5): AOX1, PEMT, POLR1C, COX11, DPYS

Column: DataSheet_3.xlsx-Table_S2-Unnamed_85
Caption: above metabolic genes had significant risks on survival of patients in training set ( **Table S1**)  Click here for additional data file
Genes (5): UPB1, COX15, POLR3K, CDS1, CYP2S1

Column: DataSheet_3.xlsx-Table_S2-Unnamed_88
Caption: above metabolic genes had significant risks on survival of patients in training set ( **Table S1**)  Click here for additional data file
Genes (5): POLR3GL, ATP5F1B, HSD17B6, TXNRD1, PTDSS2

Column: DataSheet_3.xlsx-Table_S2-Unnamed_89
Caption: above metabolic genes had significant risks on survival of patients in training set ( **Table S1**)  Click here for additional data file
Genes (5): SDR16C5, PISD, POLR3G, ATP5F1C, TXNRD2
